Source: Rummagene, which extracts columns of genes from supplementary tables. Genes are given as human symbols even where the study used another organism, and not in the table's order.

Genes (544): H2AC14, GINS1, POLD3, CDC73, UBA1, KIN, PCBP1, TSG101, ALG11, PSMD11, PSMA5, CENPK, SRP54, ACTR10, ZNG1A, RPL18, DHX16, PCID2, RPL19, NMD3, GTF2E2, CRNKL1, RPLP2, HAUS1, SSRP1, BRF2, PSMA4, TUBGCP3, PRPF19, NUS1, ANAPC4, SYMPK, NUP155, TUT1, GNL3, SF1, WEE1, RPL3, CENPC, LSM3, RPL8, SUPT6H, CPSF3, ERH, AQR, FBXO5, RPL4, RPL5, RPS7, SPC25, SDAD1, KAT8, RPS2, BANF1, SLU7, SEC61G, H2BC4, PSMD1, NRF1, EIF5, DDB1, CCT3, EIF2S2, NAA38, POLR1B, ERCC3, SNRPB, LSM5, SPDL1, IMP3, RRM1, SF3B5, TUBA1C, GBF1, RPS16, CDK9, NOP16, PLK1, GRPEL1, TOP2A, GTPBP4, RBX1, BRIX1, PSMD3, HNRNPL, MZT1, EIF4E, RTF2, CARS1, COPS2, RBMX, RPL18A, ANAPC2, RPA2, COPB2, PSMD6, ANKLE2, DBR1, POLR2H, TXNL4A, MTREX, PSMB3, TCP1, SF3B2, DDX56, BRF1, COPB1, NIFK, MCM3AP, DDX18, TRMT112, RIOK1, RPAP1, CDC27, NAPA, RAN, RRN3, RPL23, RPL35, WDR12, DDX47, MED31, AAMP, TOPBP1, PISD, UFD1, RPL13, VPS28, CSE1L, H2AC17, COPA, RPL12, LSM4, HAUS7, COPS5, CIAO3, NOP56, DHDDS, NCBP2, NAT10, MED6, PUF60, RPL27, KIF23, SSU72, CHMP2A, IARS1, NSA2, RCC1, THOC3, RPL10A, RPL38, ISCU, CDC16, RPL7, FARSA, H2BC7, POLR2B, SFPQ, RPS12, SF3A3, MED4, MARS1, EXOSC7, RPS6, RPL21, IGBP1, CDC7, CDC123, ARL2, RPL23A, POLR3A, COPZ1, GTF2B, H2BC13, NUDT21, TARS1, ARCN1, PSMA7, SRSF2, RPS5, NUBP1, PSMC4, WDR33, MDN1, UXT, SF3A1, WARS1, MED11, TUBGCP4, TTC1, NPLOC4, UBL5, UBA52, TICRR, PES1, POLD1, POLR2C, POLR3F, CTCF, POLR2G, ATP6V1B2, GTF2A2, NRDE2, CWC22, DHX37, HNRNPC, MED28, RPL22, ATP6V1A, WDR43, MED30, CCT8, BUD23, CCNK, RANGAP1, YJU2, CACTIN, PSMB2, EEF2, CHEK1, PSMA2, GTF2E1, RPS11, PRPF40A, MCM6, PSMC6, RPS24, MASTL, NEDD8, FCF1, CTDP1, RPL11, EIF3D, ATP6V0D1, PRPF38A, CPSF2, RBM25, NSF, NARS1, POLR2L, SDE2, RPS20, USP39, PRC1, NUP160, INCENP, CDC5L, CDC23, H2BC9, RGPD6, RPS15A, SNRPD2, NOL10, RPL34, SART3, NSL1, RPS14, RPS19, RPF2, CCT2, DARS1, TUBB, DUT, LARS1, NUF2, PKMYT1, POLE, UBE2I, INTS2, VPS25, RPL32, GPN2, BCAS2, RRM2, ATP6V0C, POLR3B, U2SURP, SRSF1, CENPW, SNRNP27, RPA3, CFAP298, TONSL, EEF1A1, NPIPA5, KPNB1, HAUS3, PRPF38B, RPL13A, PGAM4, PRPF8, SS18L2, DHX15, RFC5, ATP2A2, PHB1, SNW1, AFG3L2, KARS1, UTP20, MAK16, TSR2, PSMB6, RBM14, CDC20, PSMA6, PHB2, SCFD1, RBM17, MFAP1, RABGGTB, PSMA3, RPS13, PRPF6, NIP7, RPL14, ABCE1, FAM86B1, USPL1, GINS2, UBTF, PRPF4, RPL35A, KRTAP9-4, PSMB5, VARS1, MCM2, DYNC1I2, THOC2, RPL15, RPL27A, CCT7, TFIP11, RNF113A, ANAPC5, KRTAP5-10, PCNA, SMC4, RPS3, CENPM, DHX8, EIF2S1, EIF1, VCP, MED27, PSMB1, KANSL2, H2BC3, PPP1CB, EIF2S3, SRP19, PHAX, ORC6, EIF4A3, NKAP, BIRC5, H2BC15, POLR2I, TRAPPC2, RPL7L1, EIF3B, LUC7L3, POLR2F, LSM2, ELL, RPLP1, GPN1, TUBGCP2, PSMB4, INTS9, UPF2, TUBG1, DDX10, THOC5, RNPS1, WDR75, EIF2B2, ATP6V1E1, MCM7, YARS1, CCT6A, SNRPF, RPL37A, ALYREF, DDX54, EIF3F, EIF2B5, MTBP, SRSF7, MPHOSPH10, YBX1, RAD51, DYNC1H1, HAUS4, NUP214, RNGTT, CDK1, KRTAP4-11, PSMD14, CDC6, SARS1, UTP15, NUP133, UBB, CENPN, RPS15, DHX9, TTC27, RPL36, RPL36A, KRTAP5-6, PDCD7, RPL30, ELOC, DAD1, SRSF3, POLR2D, RPA1, EPRS1, RBBP6, SAP30BP, POLR1F, RPL26, SNRPE, HEATR1, RPLP0, SNRPG, CCT5, CSTF3, CDT1, NEDD1, SF3B3, TRAPPC3, HINFP, POLR2K, U2AF2, RPS18, SNRNP70, SACM1L, SNRPA1, SF3A2, SNAPC3, CDC45, SEC13, RPS27A, SNAPC1, XAB2, RSL1D1, TOMM40, ESPL1, PFDN2, DTYMK, U2AF1, SNRPD1, POLD2, NAA50, NOP58, RPS9, LCE1E, EXOSC3, PAFAH1B1, BUB3, KIF11, EIF2B4, WDR70, SNRPD3, XRCC6, CDK11A, RPL17, INTS11, ABCB7, PWP2, UPF1, SF3B4, RPL31, RSL24D1, NDC80, TRAPPC11, EIF2B3, AURKB, ANAPC1, EIF3I, MCM5, RPS21, POLR2A, RPL6, MED20, CLP1, SMU1, PSMB7, PPWD1, CKAP5, RIOK2, LSM7, TOP3A, EFTUD2, PSMC3, RPS23, NUTF2, LCE1A, POLA2, GSPT1, PSMC1, ACTR2, RPS28, TOP1, SNRNP200, PRELID1, TNPO3, PAM16, EIF1AX, LCE1F, RPSA, POLR2E, PSMD12, NCAPG, DTL, FARSB, PSMA1, HNRNPK, RFC4, PPIL2, RUVBL2, QARS1, MEPCE, SPC24, EIF3A, RPS8, RPS4X, SUPT16H, MAD2L1, HCFC1, GARS1, TRAPPC8, NCBP1, MCM3, PSMD2, INTS4, CHAF1B, PRMT1, ECD, RACGAP1, SAP18
Column: 12864_2021_8129_MOESM1_ESM.xlsx-Behan2019-hgnc_id; 12864_2021_8129_MOESM1_ESM.xlsx-Behan2019-ensemble_id

Genes (514): ZCCHC9, NRF1, COPE, UFD1, METTL14, EIF4G1, USP37, LTV1, RBM39, ILF2, WDR46, RPL5, CEP192, RFC3, GPN2, DNAJC9, BOP1, RINT1, CHMP3, VPS18, UBE2D3, DCTN3, BCAS2, WDR82, PDCD2, BRIX1, SCFD1, NDUFAB1, KNL1, ISY1, ARPC3, PSMD7, MLST8, CRCP, MRPL35, POP4, UBA2, NRDE2, BCLAF1, SRCAP, CDC6, STX18, WDHD1, HMGCR, SENP6, RTF1, GTF2H3, NOP10, GOSR2, SNUPN, ATP6V1G1, BRD4, INCENP, RIOK1, SMG6, ATP6V1F, CHD4, MRPL41, CWC22, ALG11, DSN1, GRB2, TRAPPC11, HMGCS1, POLR1H, TCOF1, YEATS4, SSRP1, MED20, GTF2A2, SLC39A7, NOL7, ACO2, PGD, LSM6, PNN, H2BC11, GOLGA6A, MRPL34, CENPE, MFAP1, GEMIN7, MIS12, PFDN6, DCTN4, PPP2R3C, NUP205, CDK11A, TP53RK, FAM32A, TUBA1C, PSMD8, POLR3F, RUVBL1, TAF1B, TAF2, COPS2, POLD3, EIF3E, PDCD11, TBCB, LSM3, DDX54, IK, DPH3, RPL17, MRPS10, AK6, COPS5, MMS19, WDR18, SPCS2, CSTF1, FBXO5, POLR2K, TUBGCP5, CLTC, GNL2, CEBPZ, UTP18, PYROXD1, ATP6V1H, NPAT, PABPN1, SMG5, SNRPE, MED6, ZNF492, CCND1, SAP30BP, TFIP11, THOC7, PPP2R1A, MFN2, EIF1, AFG2A, HYPK, THOC1, DNAJC8, ATR, RRP9, RPAIN, TMA16, ETF1, RPA3, SNRPG, SFPQ, NFS1, RBM22, COPS8, POLD2, H2BC21, NEDD1, ATP5MF, SKP1, EIF4E, SNAP23, EIF5, TRIAP1, SFSWAP, RSL24D1, AP2M1, NOPCHAP1, EIF3M, SOD1, SMARCE1, EIF3CL, SUPT16H, GBF1, MRTO4, RARS1, CCNA2, RPS29, POLR3E, RPTOR, CSNK1A1, DHX16, CDC26, CACTIN, PDAP1, INTS4, OIP5, NELFCD, TAF10, PTPN11, NOL8, RPS27A, TXNL4B, TRAPPC8, ESPL1, AFG3L2, TBCA, NOP14, SF3B4, PSMC4, HAUS3, CSNK2B, RPS9, METAP1, GUK1, NUP98, RPN1, XRCC5, IARS2, H2BC13, SIN3A, DYNLRB1, CLSPN, IPO7, SUPT4H1, AATF, MED17, MCL1, PSMB6, SRP54, RAD17, CDC45, YKT6, ARMC7, USP5, ATP5F1B, SMG1, ZNHIT2, GINS1, SUGP1, CENPW, SDE2, AAMP, HSPD1, CCDC59, NAPG, PSMD2, RPP30, CENPN, NUP93, CPSF6, DHX36, H2AC20, ALDOA, EIF2B4, PLK4, URB2, RFT1, PCBP2, XRN1, MTREX, PRC1, CHCHD4, VMP1, POLD1, MTBP, PPP1R12A, RBMXL1, SSB, U2SURP, ZC3H8, GPN1, SASS6, HNRNPH1, DNM2, RBM25, ELOB, RPS15, BMS1, STX5, GTF2F2, DBF4, PCF11, WTAP, HSCB, POLE, SYF2, MAT2A, COPG1, PES1, MED22, FBL, ORC1, PPP1R7, SNAPC5, ATP1A1, WDR55, UBR4, BANP, RPL36AL, SRP72, TPR, INTS2, EIF1AD, RNMT, CDC7, ESS2, UBAP1, SPRTN, GRWD1, DARS1, ZMAT2, TOPBP1, COPS4, AGAP6, SRSF11, RPS24, CDCA5, CNOT3, BRF1, MED28, ARPC4, DDX23, GTF2A1, SRP9, TRAPPC5, PSMC1, SLC25A3, PMF1, DCTN2, USP17L5, PWP1, NSMCE3, DDX6, DCTN6, TIPIN, TRNT1, SART1, HAUS8, PAM16, NRBP1, RRP7A, PPP1CB, DENR, AKIRIN2, POLR2F, EIF2B2, PPP1R8, NCAPD2, ALG1, RPL34, RABGGTA, THAP1, DAP3, CHMP4B, ARFRP1, LSM5, RPL38, DUT, DYNC1H1, UBE2I, RBBP8, PRPF6, SGO1, MRPS21, PDRG1, SNAPC3, MCM2, EXOSC5, RPS25, THG1L, CDCA8, RBBP5, RRM2, ANKLE2, SNRPB, KIF18A, MRPS5, SEC61G, NUBP2, ECT2, SNF8, TIMELESS, NUCLEOLIN, NACA, SMC6, PRPF40A, POLR1F, YBX1, KANSL2, PSMD6, CCNB1, KANSL1, DR1, MAD2L2, CAPZB, NOP58, PCBP1, DHDDS, PSMB5, GEMIN6, CDC23, PTPN23, NCAPG2, DDX24, CTNNBL1, SMNDC1, POLR3B, POP7, HYOU1, RPP40, UTP6, RRP15, ATRIP, ANAPC11, RTF2, SPCS3, KIN, ATP5F1D, EIF4A1, SEC61A1, PPP1R10, BDP1, RPL31, AURKA, DDX59, MED7, PDE4DIP, USP36, ATP6V1C1, SETD1A, BCL2L1, BRF2, PPP1R11, RPF1, SCAP, ELP3, NUBP1, TIMM9, NCAPH, NUP43, GTF2E1, LSM4, GGTLC2, RPAP1, NIFK, TSG101, NUP107, XRN2, SMC3, INTS6, URI1, RPP14, MED4, CTCF, MED21, RPAP2, SRP68, ALYREF, CRKL, PRPF3, TUBGCP4, VIRMA, NOL12, ATP6V1B2, RPL7, RNPC3, DNAJC17, POLE2, CSTF3, RPL7A, TAF1C, CPSF1, INTS7, DHFR, DDX51, FIP1L1, CENPK, INTS11, PHAX, AP2S1, NAA15, TINF2, GTF2E2, SF3A1, RBM19, GEMIN4, NOB1, CARS1, ZNF207, LETM1, SPDL1, SMC5, PPP1CA, SON, NCAPH2, EXOSC9, RBBP4, HAUS4, NFYC, NCAPG, PPIL4, PNPT1, COX17, KCMF1, RPS28, IPO11, RPS10, RAD51, DDX42, LYRM4, TOP3A, ACTR6, WDR1, YAE1, LAMTOR3, NAA20, PSMG4, NSL1, TTK, WDR5, MCM6, ZBTB11, UTP11, MTOR, SBDS, BUB1, RPAP3, RSL1D1
Column: 12864_2021_8129_MOESM1_ESM.xlsx-Sharma2020-Gene

Genes (515): GNL2, MAT2A, POLR3B, SUGP1, EIF4A1, SPCS2, SRP68, POLR3E, DDX42, PPIL4, SBDS, MMS19, USP17L5, CAPZB, TFIP11, CLTC, SENP6, NAPG, CDCA8, PSMD7, COPE, POLD3, ATP6V1G1, RFT1, INTS2, NUCLEOLIN, INTS11, NRDE2, INTS4, ZBTB11, MRPL34, NUP205, WTAP, CTCF, RNMT, AAMP, IARS2, PNN, SRP72, ATR, RBM19, RBM22, TAF10, BDP1, GARS1, PCF11, METTL14, MED6, CCND1, MED7, BRIX1, NRBP1, SMG6, UTP18, SRSF11, LSM3, EXOSC5, ATP5MF, PPP1R10, IK, PPP2R1A, SLC25A3, UBAP1, TCOF1, PPP1R8, NOP14, HNRNPH1, TP53RK, RPL5, MRTO4, DHDDS, UBE2I, MAD2L2, SRP9, EIF3M, PAM16, SASS6, PSMC4, RPP14, CCNB1, RAD51, TRIAP1, NOB1, ARPC3, KIF18A, PDCD11, DBF4, OIP5, DAP3, ESPL1, DNAJC17, BANP, RBBP4, LAMTOR3, DNAJC8, USP36, POLR1F, BCLAF1, URB2, TAF1C, CDCA5, HYOU1, EIF1, RPN1, SART1, ZCCHC9, RPP30, U2SURP, RSL24D1, HAUS3, FAM32A, POLE2, ZNF492, HYPK, SNF8, NIFK, MRPS10, POLE, AK6, ALG1, SUPT16H, NUP98, LSM4, CDC6, GTF2E1, SPRTN, NOP58, LYRM4, CACTIN, NPAT, RPS24, SEC61A1, NEDD1, URI1, SAP30BP, GPN1, METAP1, LETM1, TIMM9, SMARCE1, H2AC20, MCM6, RTF2, COX17, AP2M1, POLD2, DUT, AATF, NCAPH, AURKA, SSB, CLSPN, POLR1H, RPS15, ECT2, SCAP, SDE2, NCAPG, RPAP1, ATP5F1B, COPS8, MCL1, RBMXL1, RUVBL1, MRPL41, EIF1AD, MED17, RPS10, EIF3CL, ANAPC11, MTOR, KIN, TOP3A, RBM39, DYNLRB1, RPL34, DENR, BCL2L1, PABPN1, MIS12, ARPC4, RRM2, TIMELESS, SNRPB, RAD17, PSMB6, EIF4G1, SPDL1, SSRP1, NELFCD, WDR18, DCTN6, CDC45, NUBP1, CSNK1A1, DDX23, ATP1A1, DARS1, DR1, EIF3E, CENPN, YAE1, SMC6, NOP10, IPO7, BOP1, MED21, SOD1, NCAPH2, DDX6, MLST8, ZMAT2, PFDN6, MRPS5, CSTF1, EXOSC9, POLD1, ESS2, ARFRP1, AKIRIN2, UTP6, XRN2, RPA3, BMS1, PDRG1, DDX24, RRP15, GRB2, SFSWAP, CENPK, SMG5, USP37, DYNC1H1, DCTN4, SETD1A, SF3B4, NACA, PPP1R11, IPO11, CHMP3, TRAPPC11, TBCB, PPP1CB, STX18, GTF2E2, CPSF6, PRPF40A, SMC5, ATP6V1B2, UBE2D3, NDUFAB1, POP7, INTS7, RPL17, GTF2A1, LSM6, DNAJC9, FBXO5, MRPS21, NRF1, H2BC6, GGTLC2, USP5, CPSF1, FIP1L1, NUP107, PSMG4, GPN2, TPR, TBCA, RINT1, ISY1, TAF1B, RPL7A, NFYC, RNPC3, NOTCH2NLA, ALYREF, CENPE, BRD4, RPL31, ATP6V1H, DPH3, DDX59, SRCAP, ELP3, NUP43, DDX51, THOC7, VMP1, RTF1, NUP93, CDC26, WDR55, SMNDC1, PRPF3, WDR82, FBL, ILF2, RPS27A, MED4, KANSL1, WDR5, CEBPZ, YKT6, RPL36AL, UBA2, HAUS4, NAA15, H2BC21, RBM25, HSPD1, THAP1, ATP6V1F, SNAPC3, RBBP8, DCTN3, SCFD1, AGAP6, HMGCR, AFG2A, TRNT1, DNM2, KANSL2, SPCS3, SNAP23, TXNL4B, INTS6, CARS1, GTF2A2, DHFR, SMG1, COPS4, H2BC13, GTF2H3, NFS1, BRF1, PGD, ACTR6, TRAPPC5, MED20, CCNA2, ETF1, DCTN2, RPAP3, GUK1, CTNNBL1, EIF4E, LTV1, COPG1, SON, RPAP2, THOC1, PRPF6, EIF5, TINF2, DHX16, RFC3, TRAPPC8, HAUS8, GEMIN7, COPS2, RARS1, RPS25, PHAX, MCM2, NOL7, EIF2B2, TIPIN, SRP54, WDR1, SNUPN, RPL38, PPP1CA, INCENP, DHX36, SEM1, YEATS4, SNAPC5, BRF2, SUPT4H1, RIOK1, PTPN23, RABGGTA, NSL1, TSG101, ZNHIT2, MFAP1, PPP2R3C, STX5, GBF1, CSTF3, SKP1, SIN3A, WDHD1, DSN1, ZNF207, RPAIN, CEP192, MED28, LSM5, CSNK2B, RRP7A, CNOT3, RRP9, NOPCHAP1, GEMIN4, GRWD1, NOL12, PRC1, CRCP, PDCD2, ZC3H8, TTK, GOSR2, CHCHD4, PMF1, SNRPG, H2BC11, SLC39A7, POLR2F, SF3A1, UBR4, HMGCS1, PES1, NUBP2, AP2S1, DDX54, CHMP4B, CENPW, NAA20, PSMD8, KCMF1, POLR2K, CHD4, CDC7, PSMD6, PDE4DIP, NCAPG2, MED22, PDAP1, SEC61G, RPTOR, PSMB5, PNPT1, RPF1, XRN1, ARMC7, PPP1R7, GOLGA6A, SNRPE, ATRIP, NOL8, SFPQ, COPS5, CDC23, SMC3, PSMD2, RBBP5, HSCB, WDR46, EIF2B4, PPP1R12A, NCAPD2, PTPN11, YBX1, ALDOA, PCBP2, CCDC59, TOPBP1, ANKLE2, GINS1, TAF2, SYF2, TUBA1C, BCAS2, ALG11, CDK11A, VPS18, ATP6V1C1, GEMIN6, BUB1, PCBP1, CRKL, PSMC1, UFD1, VIRMA, POP4, RSL1D1, MFN2, PYROXD1, RPS9, RPS29, PLK4, ELOB, RPS28, RPL7, RPP40, PWP1, MTREX, TUBGCP4, MTBP, POLR3F, THG1L, ORC1, ATP5F1D, MRPL35, H2BC4, CWC22, AFG3L2, ACO2, TUBGCP5, GTF2F2, TMA16, XRCC5
Column: 12864_2021_8129_MOESM1_ESM.xlsx-Sharma2020-hgnc_id; 12864_2021_8129_MOESM1_ESM.xlsx-Sharma2020-ensemble_id

Genes (756): PSMA6, ACTR2, ZBTB11, AK6, WDR7, POLR1A, NFS1, MIS18BP1, NOP2, NMT1, AURKB, SMG1, SDE2, ANAPC2, HCFC1, POLR1C, TOPBP1, UTP15, SKP1, SACM1L, ILF3, TRAPPC8, ANAPC11, RPL17, NOP58, CHEK1, H2BC4, ATP6V1A, THOC7, PAXBP1, AQR, PPA1, CENPN, MED28, MED8, PDCD2, CDC20, MMS22L, MAK16, EIF1, SNUPN, LTO1, CENPA, CAPZB, POLR2G, NOP16, PELP1, DNAJC17, NAA15, UBTF, LETM1, SCFD1, GPS1, NCAPD2, RAD9A, PPP1R8, NARS1, PRIM1, RBM39, ELP1, PPP1R12A, HINFP, PGAM1, PAM16, PHAX, SNAPC2, RNF113A, PCF11, SAP18, XRN2, NOP14, ARMC7, CLNS1A, GINS4, DONSON, IPO11, GEMIN5, HMGCR, PGD, RACK1, ELL, ORC6, PPWD1, CCNH, DDX3X, SNF8, EIF5, AKIRIN2, NAT10, WDR5, FBL, EIF1AD, NIP7, TCP1, DNAJC9, SPOUT1, RPP14, PSMB4, MED17, ANAPC10, BRF1, TUBGCP3, UTP20, ZBTB35, HNRNPH1, INTS5, GOSR2, ECD, CDCA8, RBBP4, UBA2, ALG1, TRNT1, NOB1, NUP43, SOD1, CHMP6, DUT, LSG1, SYMPK, MTOR, TAF6, KIF18A, MTREX, INTS4, BYSL, SNRPE, SEC13, SLC39A7, SPC25, NACA, VPS25, TTC1, CDK1, GPN2, CLP1, BUB1B, PDRG1, EIF3M, BUD31, NCAPD3, PSMD3, CDC45, HYOU1, MRTO4, EIF2S3, SNRPA1, ORC1, FNTB, GTF2E1, RBM19, RCC1, PABPC1, DDX56, TRAPPC4, DDX41, HSPA5, SEC61A1, WDR18, INTS2, WARS1, POLR3H, SNU13, SPDL1, NUS1, TUBG1, THOC5, NOC4L, DTL, LONP1, PSMD14, PPP2CA, STX5, EIF2B5, MARS2, SRSF7, CDC27, UBR4, MCM4, MED22, SRSF2, POLR2C, YKT6, SPCS3, PGK1, SART3, AFG2B, HJURP, DDX55, POLR3C, POLD1, BCL2L1, IARS1, SCAP, VHL, BUD23, AAMP, ATP6AP1, GEMIN4, TFRC, SRP72, SAE1, PPAN, TTI1, PSMD11, MPHOSPH10, POLA2, RPL5, MVK, NOL9, LARS1, ROMO1, ERCC3, YJU2, PPP1R2, NELFB, UFD1, NOP56, ALG13, RPP21, DHX8, GINS3, H2BC6, CDC7, RIOK1, ALG11, MED18, SNAPC3, TRAPPC5, WDR77, FEN1, CHMP4B, FARSA, TRRAP, DMAP1, TONSL, MDN1, U2SURP, KCMF1, NRBP1, DPH3, TSR1, SNAPC1, POLE, RPAIN, MRPS21, PPP1R11, GUK1, COPG1, PTPN23, NOP9, NCAPG2, THOC3, MMS19, GSPT1, MAGOH, EXOSC7, EXOSC6, HAUS3, SNAPC5, RABGGTA, UPF2, MARS1, CDC42, RFC3, ATP5F1D, DCTN5, TAF8, GGPS1, ESS2, DHX33, RPS21, RPS28, CNOT3, PELO, SNRPG, PCBP1, ELP6, POLR3F, MRPL34, KIF23, IGBP1, MCM5, CIAO3, SF1, ELP5, GNL3L, RCL1, TTC27, H2BC13, WNK1, MAT2A, DAD1, TRMT112, CTDP1, FIP1L1, TOMM22, SAP30BP, EFTUD2, DHDDS, SUPT16H, CENPW, DNM2, SETD1A, LTV1, SIN3A, GTF2A2, TXN, CRNKL1, SOD2, DPAGT1, CDC23, RPLP1, MCM6, SMC2, TBCD, ABCF1, OSGEP, MTBP, CKAP5, USP36, SMG6, INTS8, YARS2, ATP6V1B2, POLD3, NUP160, PSMG3, ECT2, FBXO5, PPIL4, CPSF1, TIMELESS, WBP11, RRS1, ATP6V0C, PPP2R1A, MED9, DNAJA3, UGT1A6, VMP1, GRB2, INTS11, LSM5, ATP1A1, ZMAT2, SYF2, TXNL4A, DCTN6, SNRNP25, PRPF8, RPAP1, PCNA, RPA3, IPO13, POLR3B, OIP5, POLR3A, SMU1, SSRP1, LSM3, TUT1, MCM3, KARS1, XRCC6, PSMB1, POLR2K, SARS1, ATP5F1B, MASTL, EP400, EXOSC5, PRMT5, BMS1, HMGCS1, CENPK, CRCP, WDR3, PSMG4, METTL16, RPS29, KIN, COG3, DARS1, VPS18, HUWE1, NUP214, CTCF, WDR74, IMP3, CACTIN, PRELID3B, POLR2L, RPL23, PSMA7, GPN3, SRP54, PRPF6, PRC1, DHX15, CDAN1, COPS5, VPS28, SMC4, GNL2, VARS1, POLR1H, RNPC3, HSPD1, THOC1, RIOK2, CTNNBL1, GBF1, MED26, ELAC2, CCT5, LAS1L, SGO1, IK, MAD2L2, CCT2, PSMA5, MED20, PMPCA, TAMM41, POLR2E, POLD2, MED4, ZNHIT2, DHX37, CCNA2, TARS1, DHPS, ILF2, TANGO6, ELP3, CDC16, HAUS5, FARSB, XRCC5, DDX20, RPF2, PPP1R10, CIAO1, CTR9, YRDC, ALG14, CHAF1B, WDR43, RPS2, TRAPPC3, TIMM44, SMG5, TPR, PES1, GMPPB, KRR1, CDK9, SRSF11, CHAF1A, NUP88, WDR75, GTF2B, WDR70, NLE1, AIRIM, CHERP, HDAC3, EIF3E, NOL10, TSR2, SF3A3, DDX42, RTF2, SART1, SNAPC4, EFL1, CDC6, NPLOC4, CARS1, POLR3K, DHX9, UPF1, CDC123, EEF1A1, ARL2, ESPL1, TRAPPC11, UBE2M, SEC61G, TUBGCP5, CHD4, EIF5A, RPS16, DTYMK, SS18L2, EIF4A1, TICRR, RFC5, ADSL, RAD21, PRPF40A, RPL27A, ATP6AP2, RANGAP1, ZMAT5, CDC37, PSMC5, ERCC2, VMA22, RNGTT, SSU72, NKAP, AARS1, HARS1, WDHD1, ZNF830, ANAPC1, NCAPH2, LRR1, RRN3, URI1, RPL15, DCTN2, DHX16, NOL6, CIAO2B, PLK4, RBBP8, POLR2B, CSNK2B, NCBP2, PRPF38B, TRIAP1, RNMT, WDR55, DDX47, NUP93, NSL1, CENATAC, EIF1AX, NRF1, NEDD1, CLTC, SNRNP35, SLC35B1, TIMM13, CSTF1, CWC22, POP1, RABGGTB, ATR, TAF1C, SBDS, KANSL3, NCAPG, ATP2A2, PPP4C, EXOSC3, NHP2, SMARCB1, CDK7, RAE1, RRP12, MYC, MCM7, DDX23, UXT, GTF3A, ANKLE2, MRPL21, PWP2, POLR1F, RSL1D1, NUF2, EIF2S1, NRDE2, UTP4, SASS6, PRMT1, TUBGCP4, CDT1, GPKOW, GMPS, RMP64, PSMD6, LSM2, SENP6, GRPEL1, POLR3E, INTS7, RPP30, GARS1, RPAP2, DDOST, TPT1, TINF2, SEH1L, GTPBP4, PCID2, CHCHD4, NPIPA5, ATP6V1F, SRP19, PRELID1, PMF1, GINS1, BRD4, GEMIN6, RBBP5, HTATSF1, USPL1, H3C13, MCM3AP, GGTLC2, URB1, AURKA, KAT8, BANF1, NDC80, OGT, EXOSC4, MRPL57, NSF, NDOR1, ARIH1, PRPF4, H2BC11, CDCA5, ACTR10, BRF2, DDX24, MAD2L1, NAA50, TBL3, UTP18, PPP1CB, SNRPD3, YBX1, DBR1, DDX10, ABCE1, UBE2I, PSMB7, GTF2E2, PFDN6, PLK1, POLR2H, XPO1, NMD3, TARDBP, SF3B1, CINP, TRAPPC1, PKMYT1, NIFK, PPIL2, ABCB7, TOP2A, YARS1, NOP10, H2BC15, SRP14, WDR1, SRSF3, SMNDC1, WDR82, LYRM4, ALDOA, FCF1, CPSF4, RPS23, UBE2N, USP5, BUB3, RFC2, RRP1, NVL, POLE2, PAK1IP1, ATP6V1E1, ZPR1, HAUS6, SNRPF, FAU, THAP1, LSM7, SRP9, ISY1, RNPS1, NSA2, AFG3L2, PUF60, THOC2, PDCD11, MFAP1, MIS18A, BIRC5, EXOSC2, MED11, EIF2B1, TOP3A, ATP6V1G1, PMPCB, CCND1, SMC1A, TNPO3, RPN1, CDC73, SYS1, CSTF3, TOP1, ALG2, GINS2, NUBP1, EXOSC8, TPX2, RAD51, TXNL4B, GPN1, PSMC6, SLC7A6OS, SPC24, ATP6V0B, UBA52, KIF11, MEPCE, MCM2, CEBPZ, VIRMA, TSG101, ELOB, INTS3, CMPK1, INTS1, CFAP298, HAUS4, HYPK, RSL24D1, RBM8A, WEE1, SLU7, NUP155, DDX27, UBL5, EBNA1BP2, MED6, TBCB, GRWD1, SBNO1, DYNLRB1, SNRNP70, RPL8, RACGAP1, SFPQ, NUP85
Column: 12864_2021_8129_MOESM1_ESM.xlsx-CENtools_LogReg-Gene

Genes (718): INTS5, RFC5, RPL5, POLR3H, POLD2, ANAPC1, SRSF11, RMP64, USP5, KAT8, AFG2B, CCNA2, ZMAT5, CHAF1A, PGK1, MARS2, SF3A3, UBE2M, NPLOC4, NAA50, GSPT1, POLR3K, MAD2L2, THAP1, FAU, SLC7A6OS, SF1, SSU72, NUBP1, MFAP1, LTV1, TRAPPC8, DDX23, GGPS1, RPL8, PPAN, MMS22L, SRSF2, SF3B1, NCAPD2, NRBP1, POLR3F, HSPD1, WBP11, TUT1, NMD3, THOC5, DPAGT1, EXOSC2, WDR74, TOP2A, TNPO3, SIN3A, MRPL21, SRP72, ARIH1, WDR7, MIS18A, INTS1, SNAPC2, ATR, POLR3E, UBTF, MED28, NUS1, POLR3C, PPP1R8, SNRNP35, IPO11, UBE2I, ELP3, PLK1, FNTB, NUP155, POP1, YARS2, TOPBP1, MAK16, SDE2, MED4, WDR43, SEC13, RABGGTB, PMPCB, RACGAP1, DBR1, WDR1, RNPC3, HAUS4, DDX56, PRPF4, ALG2, EXOSC7, HTATSF1, DHX15, GEMIN4, RPS28, PSMG4, POLE2, TANGO6, ELAC2, MCM3AP, SASS6, LYRM4, SNRPA1, RFC2, DDX55, UPF2, RPL27A, CCNH, EBNA1BP2, CDK9, TAF6, PPWD1, LONP1, DCTN5, HAUS5, GINS2, SRP54, NOP58, CENATAC, SFPQ, GPN3, DHX9, NACA, NCAPG, TUBG1, MRPL57, YBX1, BANF1, LSM5, NRDE2, GMPS, SPCS3, SMG1, EIF3M, TPT1, ATP6V1A, PSMD6, CHEK1, BRF1, PCNA, CRNKL1, ACTR2, ALG13, ATP6V1E1, MED8, GINS3, POLR2G, RANGAP1, THOC1, MAT2A, DNAJA3, HMGCS1, RIOK1, SPDL1, NCAPH2, GMPPB, NOP10, CLNS1A, GRWD1, MED26, INTS2, MCM2, ALG1, UTP15, DDX24, NAA15, ZNHIT2, PLK4, SAP18, BUD31, CDAN1, MASTL, RPP21, NUP214, ATP6AP1, SEC61A1, WDR75, THOC3, SNF8, WEE1, PELP1, PGD, EXOSC3, SUPT16H, OGT, UBE2N, CDCA5, ZBTB11, TAMM41, NOL10, POLR2C, TPR, MED9, LSM3, PPP4C, EXOSC8, DMAP1, WNK1, TAF1C, CHMP6, RRP12, VPS28, MRTO4, POLD1, RPA3, RPN1, GOSR2, RPP14, EXOSC5, THOC2, FBL, RNGTT, NFS1, EFTUD2, POLR2B, NIFK, NOL9, ECD, SNU13, IMP3, RBBP4, EIF5A, FCF1, SMNDC1, SCAP, HMGCR, POLA2, CENPN, CHD4, PSMA5, RPP30, IPO13, CDC16, XPO1, NOP16, HINFP, U2SURP, POLR2K, HSPA5, RBBP5, MAD2L1, SACM1L, SOD2, TBCB, NUP160, LAS1L, CENPA, KIF11, DHPS, CPSF1, CDC73, PCBP1, NOP2, SETD1A, YRDC, TRRAP, TIMM13, TSR2, CDC42, EIF5, SGO1, UTP4, RPS16, LRR1, SEC61G, POLR2E, RPL23, PPP1R10, MED6, EFL1, SNRPE, UTP18, NOB1, SLC39A7, AKIRIN2, SAE1, ALG14, BIRC5, PPIL4, IK, ESPL1, CLTC, SMARCB1, RSL24D1, CPSF4, TXN, AQR, MCM6, ELP6, PRMT5, UBA52, TRIAP1, AAMP, DONSON, RPS2, CTDP1, NOL6, PFDN6, RPL17, TRAPPC1, SAP30BP, DCTN6, DNM2, SRSF7, RRP1, ATP6AP2, PRELID1, MCM3, GTF3A, SRSF3, CTCF, HYOU1, CDC7, KANSL3, UBL5, BYSL, MEPCE, POLR2L, RIOK2, PGAM1, NOP9, CDK1, PSMC5, NPIPA5, CCND1, ILF2, GINS4, CHCHD4, AK6, PABPC1, TARDBP, ATP6V0C, CWC22, INTS3, MYC, PSMC6, PDCD11, NUP88, RRN3, SNAPC5, TOMM22, SART1, SSRP1, AIRIM, SMC4, GBF1, SNUPN, ZPR1, TSR1, DAD1, NSA2, TOP1, IGBP1, CMPK1, GTF2E1, PRPF6, NLE1, PES1, POLE, CRCP, TOP3A, PPP1R11, PRIM1, PRPF40A, SNRNP25, ATP6V1B2, ROMO1, GTF2A2, NOP56, RPAP1, CDC45, BCL2L1, PPP2R1A, KIF18A, SCFD1, WDR5, KIF23, EXOSC4, GTF2E2, POLD3, ORC6, PCID2, YKT6, MCM7, COPS5, SKP1, TBCD, HAUS3, SMC1A, DDX10, BRF2, WDR3, RAD9A, DDX20, SRP14, HNRNPH1, PTPN23, TTC1, RAE1, MMS19, ARL2, BUB3, PPP1CB, LSM2, HYPK, USP36, EIF2B1, MED22, PDCD2, POLR3A, FARSB, EEF1A1, PKMYT1, CIAO1, DHX33, GNL2, PPP1R12A, RNPS1, NUP43, RFC3, PUF60, SRP19, PSMD3, EIF1AX, WDHD1, ZNF830, ECT2, VPS25, LSG1, NIP7, MED20, MED11, DUT, RBM19, ATP6V0B, RBM39, URB1, NCAPG2, XRCC5, GTF2B, CDC6, PSMD11, PSMB4, TRAPPC11, KIN, ANAPC2, MAGOH, TUBGCP5, PRELID3B, RPF2, INTS7, CDC23, PELO, GRB2, SMG5, KCMF1, SLU7, PRPF38B, ARMC7, NKAP, PPIL2, DDX27, CDC123, DDX3X, CACTIN, GEMIN6, VMA22, NOC4L, NSF, CAPZB, PMPCA, RBM8A, HDAC3, SPC24, TICRR, DCTN2, SLC35B1, VHL, DDX41, NRF1, MRPL34, POLR2H, UXT, FARSA, GNL3L, TPX2, TXNL4A, ZMAT2, SRP9, USPL1, TTC27, DTL, ATP6V1F, CDK7, PAXBP1, NOP14, CENPW, OIP5, PAK1IP1, EIF3E, NDC80, AURKA, CENPK, PHAX, CTR9, SNRPD3, EIF2B5, DTYMK, RPAP2, MIS18BP1, RAD51, ACTR10, POLR3B, NUF2, FIP1L1, TUBGCP3, RPS23, LSM7, SENP6, ORC1, NVL, RPLP1, ADSL, GUK1, INTS8, SYS1, WDR55, UBR4, MED18, PWP2, PSMA6, MVK, SNRNP70, WDR70, ATP1A1, UBA2, EXOSC6, RSL1D1, MDN1, DHX37, CINP, DYNLRB1, DNAJC9, CLP1, UPF1, SNAPC4, GRPEL1, COPG1, CSNK2B, XRN2, WDR77, SS18L2, DHX8, THOC7, MPHOSPH10, MRPS21, PSMB7, AURKB, EIF4A1, RPL15, TXNL4B, POLR1H, PCF11, PRPF8, TTI1, NMT1, TONSL, PRC1, XRCC6, EP400, GEMIN5, URI1, ELL, LETM1, ABCB7, SYMPK, SYF2, PSMB1, RPAIN, MTBP, SNRPG, TRAPPC4, RCC1, NEDD1, PPP1R2, EIF1AD, DDX47, RABGGTA, DPH3, TAF8, CSTF3, WDR82, TRMT112, EIF2S3, DDX42, PPP2CA, SNAPC1, SNRPF, FEN1, SMG6, VPS18, ATP6V1G1, STX5, RACK1, HCFC1, ANAPC11, MED17, SPC25, TBL3, NUP85, CKAP5, RAD21, EIF2S1, SEH1L, HAUS6, SMU1, SNAPC3, SPOUT1, ERCC3, GPN1, POLR1C, ERCC2, BMS1, TINF2, CCT2, PRMT1, VMP1, RNMT, ALDOA, ABCF1, NHP2, HUWE1, TCP1, CEBPZ, PDRG1, GPN2, CDT1, ALG11, COG3, GPKOW, INTS4, TRNT1, OSGEP, ISY1, WDR18, SBNO1, PSMG3, CDC37, GINS1, ELP5, ABCE1, POLR1A, CNOT3, SOD1, NCBP2, RRS1, CHAF1B, TRAPPC5, CSTF1, NDOR1, SMC2, METTL16, TIMM44, ZBTB35, SBDS, GTPBP4, RPS21, TSG101, PSMD14, DHDDS, CCT5, RNF113A, BRD4, PSMA7, NSL1, DNAJC17, ATP2A2, MCM4, CHMP4B, CDC20, CTNNBL1, MTOR, EIF1, NAT10, GGTLC2, DDOST, BUB1B, RCL1, ANAPC10, RBBP8, TRAPPC3, NELFB, SART3, NUP93, POLR1F, ILF3, ANKLE2, TUBGCP4, FBXO5, DHX16, PAM16, AFG3L2, KRR1, CHERP, GPS1, NCAPD3, CDC27, TFRC, PMF1, UTP20, MCM5, HJURP, PPA1, RPS29, TIMELESS, CDCA8
Column: 12864_2021_8129_MOESM1_ESM.xlsx-CENtools_LogReg-hgnc_id

Genes (717): ROMO1, KIF11, POLR3A, ANAPC1, POLR2G, NOP16, MCM4, DNM2, MARS2, GTF2E2, GBF1, DDX20, FARSA, GINS3, SMG6, NOL6, PRPF6, FIP1L1, USP36, TINF2, EP400, KIF18A, NOP10, DUT, GNL2, SS18L2, SRSF2, CHERP, MEPCE, LETM1, PMF1, ECD, PPP1CB, SRP72, PGD, POLE, PRPF4, LTV1, SBNO1, TUBGCP5, PPIL4, SYMPK, UBA52, ATP6V1F, SPDL1, YRDC, SPC24, ANAPC11, DYNLRB1, GGPS1, USP5, VPS18, RPLP1, UBE2N, HNRNPH1, POLR1C, MCM7, SLC39A7, RPL27A, NUP43, IGBP1, ATP6V1A, VPS25, CWC22, NDC80, CINP, PWP2, RNF113A, NAA15, TRAPPC3, WDHD1, UBTF, ILF3, NPIPA5, WDR18, POLE2, THOC2, RIOK2, CDCA8, RACGAP1, CIAO1, GMPS, NUP85, NSF, OIP5, HCFC1, TAF1C, CDC6, ATP6AP2, HAUS6, PELP1, GNL3L, CENATAC, SRP9, BUB1B, PSMC5, EXOSC4, COPG1, PSMG3, HTATSF1, GTF2A2, NOP56, TFRC, NOB1, TUBGCP4, PRMT1, KCMF1, PRELID1, CMPK1, MDN1, PCF11, CDAN1, NFS1, SNRNP25, STX5, PRPF38B, PDRG1, LRR1, PSMA7, RAD9A, ATP6V0B, MCM3AP, PELO, CENPK, INTS4, SPOUT1, SNAPC5, EEF1A1, RPL15, AIRIM, CDC20, HAUS4, PPP2R1A, DTYMK, BRD4, SNF8, POLR3C, WDR74, NVL, SMC2, PDCD11, POLD1, ACTR10, TICRR, MCM2, TRNT1, IMP3, CHD4, SLC35B1, PTPN23, EFTUD2, PDCD2, GTF2E1, CRCP, RCC1, HSPA5, UBE2M, SENP6, TTC27, TTC1, PFDN6, POLR3E, PSMA6, HSPD1, CCT5, SMARCB1, RRP1, SF1, NOP9, MED28, EXOSC2, ATR, NOP58, CHAF1A, PPAN, MED18, NAT10, NLE1, WNK1, PPWD1, MPHOSPH10, MMS19, SMG1, BRF1, SPCS3, RIOK1, MCM6, THOC7, SSRP1, SNU13, NOP2, PPP4C, RAD21, WDR3, MIS18A, PCNA, LSM3, TRAPPC8, EIF2S1, HUWE1, PUF60, MED20, PCBP1, POLR2C, CDC45, UBA2, TPT1, TRAPPC1, PABPC1, AAMP, POLR2B, MRPL57, MASTL, KIN, NIFK, NPLOC4, GEMIN6, PSMB1, FEN1, SNAPC2, INTS5, SNRPE, RPP21, RRS1, SLC7A6OS, CDK9, NAA50, EXOSC6, TXNL4B, PSMC6, LYRM4, NCAPD2, NUP214, CENPW, CSTF1, TAF6, SYF2, CENPA, DDOST, CTNNBL1, SART3, INTS2, CPSF1, POLR3H, PAXBP1, RSL24D1, TNPO3, TUBG1, EXOSC8, RNPC3, CCND1, GRPEL1, NCAPH2, AKIRIN2, TSR1, SRP14, NCAPG2, TXNL4A, GEMIN4, SART1, HDAC3, AURKA, NUP160, TRAPPC11, MAGOH, WBP11, DAD1, POLR2H, MTOR, TUT1, DMAP1, DHPS, PPP2CA, SMC4, PSMD6, XRCC5, UTP4, CDC37, U2SURP, CDT1, SNAPC4, RPP14, AFG2B, TAMM41, MRPS21, URB1, RPAP1, ALG11, KAT8, RPS21, COG3, BANF1, EIF5, BUD31, NSL1, PSMD11, SF3A3, URI1, EIF4A1, DHX8, CTDP1, GPN3, CCNH, TANGO6, LONP1, ATP1A1, TOPBP1, DNAJA3, RABGGTB, PAK1IP1, RBBP4, ANAPC10, ZNHIT2, THOC5, ALG2, ZMAT2, ZBTB35, HYOU1, CHMP4B, ORC6, TOP1, NOP14, RPS23, WDR77, FBL, THOC3, GRB2, ZPR1, POLR3K, MRTO4, NCAPG, SASS6, EFL1, TOP3A, ADSL, MMS22L, CSNK2B, TRIAP1, MAD2L2, CDK1, PSMD14, TAF8, NRDE2, RBM19, INTS7, POLR1A, USPL1, PPIL2, RNMT, ILF2, SRSF7, NCAPD3, FNTB, AFG3L2, ARIH1, OSGEP, TXN, PSMA5, COPS5, TBL3, PSMB4, NIP7, CHMP6, TSG101, DPH3, GMPPB, CLP1, SMNDC1, ABCB7, RPL8, RPS29, EIF1AX, RPL17, ATP6V1E1, SRSF11, BUB3, DHX15, ATP6V1G1, NACA, RMP64, NKAP, THAP1, SRP54, GPS1, DDX42, RPP30, MED9, DDX27, RRP12, SGO1, TOMM22, DDX56, PGAM1, ATP6V1B2, EXOSC3, DPAGT1, DONSON, SEC61A1, BRF2, DCTN6, SCFD1, FCF1, SNAPC1, GUK1, GTF2B, SEC61G, CDC73, LSM5, MED6, HJURP, INTS3, TTI1, XRN2, PHAX, EIF5A, CEBPZ, RAE1, CENPN, NOL10, PLK4, NCBP2, NUP88, SPC25, FARSB, NMD3, EIF3M, CDC27, ATP6V0C, UTP15, RPS28, ELP3, CAPZB, RBBP5, SNRNP35, ECT2, ACTR2, BMS1, GINS2, PPP1R8, MED4, NUP93, UPF1, POLR3F, INTS1, MAT2A, ZMAT5, CCNA2, OGT, SRSF3, ESPL1, DBR1, SMU1, SAP30BP, SNRPA1, NSA2, CTCF, MCM3, TONSL, PRELID3B, GPN1, EXOSC7, TBCD, MED8, BIRC5, CDC123, DDX55, LAS1L, DNAJC17, TBCB, CHAF1B, SNRPD3, DDX47, NUF2, NRBP1, PAM16, POLR2K, PRPF8, ANAPC2, NUBP1, ELP5, CDC7, ABCF1, SNRNP70, RPAIN, NOL9, VMA22, CNOT3, MED11, TIMM44, KIF23, RFC2, BCL2L1, SNRPG, EIF2B1, RACK1, IPO13, LSM7, SOD1, UPF2, RPAP2, TRAPPC4, YKT6, LSM2, ABCE1, AURKB, EIF2S3, UTP20, SEH1L, CSTF3, PRMT5, TRAPPC5, THOC1, SLU7, EXOSC5, TRMT112, GSPT1, ELAC2, PRIM1, ALDOA, CPSF4, DTL, ALG1, DNAJC9, ALG14, RBBP8, CDCA5, GEMIN5, XRCC6, GINS4, CDK7, RBM39, RFC3, ANKLE2, RPA3, TIMELESS, GPKOW, PSMD3, NDOR1, NUS1, AQR, SUPT16H, AK6, DDX10, WDR55, CHCHD4, UXT, ATP2A2, NHP2, UBR4, EBNA1BP2, POLR1F, MAD2L1, XPO1, MED17, GRWD1, ZBTB11, GINS1, RPF2, KANSL3, NELFB, POLR1H, CCT2, MRPL21, INTS8, NMT1, SNAPC3, NOC4L, ERCC2, CTR9, TUBGCP3, ARMC7, DDX23, PPP1R2, MED26, ZNF830, POLR2E, RPL23, PGK1, SNUPN, RNPS1, IK, GTF3A, DHX33, POLD3, RCL1, RSL1D1, YARS2, MYC, GGTLC2, RABGGTA, MCM5, RANGAP1, CDC23, DHX37, PPP1R11, CLNS1A, TIMM13, MVK, POLR2L, PSMG4, POLR3B, MFAP1, PPP1R12A, SEC13, SYS1, PCID2, DDX41, TPR, EIF3E, RPN1, HINFP, DDX24, YBX1, TCP1, WDR7, PPA1, TRRAP, TSR2, UTP18, GPN2, SFPQ, SIN3A, RPL5, SAE1, ELL, RBM8A, PES1, ORC1, WDR43, SSU72, UBL5, SCAP, CACTIN, HMGCS1, TPX2, VMP1, NUP155, POLD2, SMG5, SAP18, MIS18BP1, FAU, RPS2, MED22, WDR5, SACM1L, BYSL, VPS28, ELP6, RNGTT, DCTN2, PMPCA, DHX9, FBXO5, PPP1R10, MTBP, MAK16, CDC42, RFC5, IPO11, ALG13, ARL2, HYPK, HAUS3, WDR75, CHEK1, POLA2, WEE1, TARDBP, VHL, RAD51, SKP1, HMGCR, ERCC3, SBDS, SF3B1, CLTC, DDX3X, PSMB7, TOP2A, NRF1, DHX16, NEDD1, PRPF40A, WDR1, RPS16, POP1, PMPCB, RRN3, SDE2, KRR1, SRP19, EIF1AD, PKMYT1, PLK1, METTL16, HAUS5, ATP6AP1, PRC1, CRNKL1, SETD1A, UBE2I, GOSR2, WDR70, CDC16, MRPL34, SMC1A, EIF1, CKAP5, ISY1, LSG1, SNRPF, WDR82, DHDDS, EIF2B5, DCTN5, GTPBP4
Column: 12864_2021_8129_MOESM1_ESM.xlsx-CENtools_LogReg-ensemble_id

Paper: PMC8597285 (part 2 of 11)
